Source: Rummagene, which extracts columns of genes from supplementary tables. Genes are given as human symbols even where the study used another organism, and not in the table's order.

Genes (6): CYP2C8, CYP2D6, CYP1A2, CYP2C9, CYP2C19, CYP2B6
Column: molecules-29-02482.nxml-Table_1-CYP_Isoform

Genes (7): CYP2C19, CYP2D6, CYP2C9, CYP3A4, CYP2C8, CYP2B6, CYP1A2
Column: molecules-29-02482.nxml-Table_3-CYP_Isoform; molecules-29-02482.nxml-Table_4-CYP_Isoform

Paper: PMC11173382
